Paper: PMC11494170
Gene lists read by software from the paper's tables and supplementary files (Rummagene). Names were converted to human gene symbols, whatever the organism studied; row order is not kept.

Column: 41467_2024_52798_MOESM6_ESM.xlsx-Figure_4b-d-Unnamed_0
Genes (512): IL38 NTMT2 GIMD1 HLX IGFN1 WDR87 PFN4 IL11 ARSF PLP2 GCM1 TEX48 SERPINA9 RSPO1 ATP4B DNAH8 PGLYRP2 ZNF213 PHOX2B FRMD7 CPN2 FKBP6 TRIM38 TREM1 CES5A MYO1H TYRP1 KCNJ13 FBXW12 WDR93 FCRL5 CNGA4 PRSS8 SLC13A5 DEFB126 MCMDC2 H2AX GPR174 MMP3 FGFBP3 IHH PLK5 A4GNT GRXCR2 OTUD6A GCSAML KRT17 SPN H2BC26 AQP10 TOPAZ1 H3C11 BEND2 RBM44 SPP2 SPATS1 TEX13D ODAM CACNA2D4 NEK5 TMC3 MMP25 PRSS36 PKLR GALP AMTN TMEM202 SLC18A1 TOMM20L IL23R SH2D6 SLC25A2 TERB1 CCDC196 ZBTB34 AIPL1 SDS F2RL3 WFDC8 P2RY11 IL27 GUCY2C SNAI3 MMP20 SERPINE1 CRH SLC17A4 ANKRD60 KCNC3 CYP19A1 BAIAP2L2 MOGAT3 CALCR PEAK3 H4C8 RHCE CRISP1 TCHHL1 OVCH2 NCF2 GRPR SYNGR4 GKN2 SCRT2 WFDC13 LIN28A MYOD1 SAXO1 PLCD4 LHFPL7 TRPC5OS H3C8 BMAL2 KISS1 SPATA25 ADGRE1 TCN1 UNC93A CA1 PADI1 UMOD WNT3A MMP1 KCNK18 DRD3 ASGR2 MAFF FANCD2OS HESX1 PRR36 ADRA1D GABRP KLK5 NT5DC4 LRRC18 HNF1A NTSR2 PCDH19 LEFTY1 KRT31 H4C6 TRIM60 TMEM114 AREG KCNH6 FGF6 TEX35 FGB EVX1 IL37 GSTO2 GJC3 SHOX PTPRH INSL3 ADGRE2 CALY ABCC12 FAM170B POU4F3 NAGS GABRR3 TM6SF2 DEFB129 GABRA6 HTR3A FPR2 RLN2 SRD5A2 SLC7A9 FOXO6 HTR5A CD28 PRSS50 PPBP CPVL KRT28 SOCS1 IL4 SLC10A2 SLC17A3 ATP8B3 NRG4 CFAP157 SPACA5 IQCM BOLL PLCH2 TDRD15 RPL32 YJEFN3 LRRC43 TEX46 MOS DCDC2C MROH9 FAM151A ANHX SMCO2 GPRC6A TDP2 TAS2R60 RGS13 PGLYRP1 TMPRSS15 CCDC87 ATP12A MUC19 DRC5 ZNF343 GPR55 MLANA TAS1R2 AQP8 PPM1N ICOS CFAP97D1 BEST4 FGF4 FGF23 PTH SPINK1 ANKEF1 HHLA1 KCNG3 TMPRSS4 AMZ1 RAD21L1 SLC22A13 RNF175 NEK3 CDCP2 FCN2 RAB42 TMPRSS7 IMPG1 MCHR2 HS3ST6 BAX HSBP1L1 TENT5D LUZP4 FAM47E GAPDHS PROK2 CRX RAD9B CCR7 PATE3 TNFRSF8 RHBG NPFFR2 H4C11 DDX43 CXCR1 SPATA18 FAM171A2 PP2D1 RTP3 NXPE4 GRXCR1 ARL14EPL IL12RB1 HCRTR2 ESPNL TMEM171 DMP1 SRMS SLC5A4 FGF22 CACNA1F ERICH6B NNMT NTN5 PYY HCRTR1 GPHB5 MC2R VENTX ZCCHC13 AGER NEU2 SLC6A18 CLGN TSGA13 SYCE3 ANKAR SMPDL3B HOXA10 TMEM238L SP8 SMIM31 CLCN1 LRRC63 KCNS2 CAPN9 AKAP14 TMEM79 IFNK SPMIP10 SAMD3 ADGRF4 MISP ARC TRIM42 COX7B2 GPAT2 MPL KLHL10 MCEMP1 ANKRD34C TMPRSS11D DAZL SLC15A3 CBX2 PNLIPRP3 ZNF25 AOC1 SLC5A1 MROH6 PCDHAC1 MAGEB10 TMEM255B ALOX15B MMP9 SLFNL1 ZG16 PABPN1L DEFB118 DZIP1L HAPLN4 CAPN11 PLA2G4F RBM46 GPR61 SLC52A3 ALOX12B DKK4 SPATA22 GRM1 CT55 SMIM23 PTCRA ASB17 HEPACAM SYT2 SLC8A2 SLC17A8 RFPL4B SLC4A1 HAUS7 RBP3 IL19 LELP1 NOBOX ASZ1 CCL25 SLC5A12 QRFPR SLC22A14 CFAP47 ASIC5 SPMIP9 DYTN PRR20G CMTM1 CARD14 CYP2A7 LIPN GPR141 ARMH2 DNMT3L RAD51AP2 AVPR1B CBY3 RBMXL2 PIRT SPATA20 MEIOSIN HTR6 SEPTIN14 DEFB124 ASPDH MAGEB3 SPMIP7 S1PR2 DLGAP3 SPINK13 RAX ZPBP2 NLRP9 SLC25A45 COL20A1 YY2 PNLIP PRSS48 OPRK1 TCHH AIRE ATOH1 IL5RA RBPJL SLC16A8 TPH2 CAGE1 GAST DEFB134 FCER2 MCIDAS ZNF114 INSM2 TRIML2 ANKRD40CL AADACL2 PRSS37 DEFB109B SLC6A16 ITK CIMAP2 KRT71 GARIN2 GPR139 BRS3 DNALI1 SLC22A10 KCNK15 FRMPD1 GRP TNS4 SOAT2 ABCB11 LIPK NKX1-1 TTC16 SLC67A1 NLRP6 SLC22A11 PASD1 DEFB1 NAP1L3 FAM240B IL1RN SLC7A13 ELFN1 ANTXRL DEFB105A GCSAM CD96 SLC51A GNLY SUN5 RIBC2 FCAMR SOX30 TMPRSS13 GRIN3B LYG1 UMODL1 ZBTB42 SPX OVOL1 DEFB128 NPY2R CREB3L3 APOC4 MOGAT2 GLP2R HCN2 CCT6B MASP2 TSPO2 FCAR SBK3 GP1BA NLRP14 HOATZ OXTR EQTN CFHR5 SCGB3A2 PLCXD1 VSIG1 GTF2A1L OTP RAG1 MUC21 SOX8 LCN10 SERPINC1 FNDC8 ZIM2 PGC CXCL13 APOA2 LCN6 MAS1 IQCF3 PHGDH SPATA31F1 CACNG8 MAMDC4 H2BC3 PTTG1IP2 GAB3 ZNF683 ART4 CRYGD TSPAN16 CNTD1 CD300LF FREM3 ERMN
